Paper: PMC9203278 (part 1 of 5)
Gene lists read by software from the paper's tables and supplementary files (Rummagene). Names were converted to human gene symbols, whatever the organism studied; row order is not kept.

Column: 41556_2022_932_MOESM5_ESM.xlsx-Fig_1d-Gene_names
Genes (43): PHF10, SMARCA1, STAT3, TET1, UHRF1, MYCN, CREBBP, BRD1, ZIC5, CHD1, DPPA4, LIN28A, ZC3H13, PRDM14, CTNNB1, SALL4, KLF5, CHD8, DNMT3B, ZIC2, DNMT3L, KLF4, DPPA2, CHD2, CHD3, SMARCA4, TCF3, SMARCA2, TFCP2L1, KLF17, UTF1, ZHX2, SOX2, DNMT3A, DNMT1, RSF1, PRDM15, TFAP2C, CHD7, LIN28B, POU5F1, L1TD1, SMARCAD1

Column: 41556_2022_932_MOESM5_ESM.xlsx-Fig_1e-Gene_names
Genes (43): AUTS2, BAP1, PCGF6, TFDP1, MGA, HDAC1, EZH2, TFDP2, PHC2, MTF2, CBX3, RBBP7, KDM2B, CSNK2A1, RING1, FBRS, L3MBTL3, SCML2, EED, BCOR, PCGF2, E2F6, CBX8, JARID2, CSNK2A2, MAX, WDR5, CSNK2B, HDAC2, USP7, RNF2, CBX2, L3MBTL2, PCGF3, PHC3, BCORL1, PHC1, AEBP2, RBBP4, RYBP, SUZ12, CBX4, SKP1

Column: 41556_2022_932_MOESM4_ESM.xlsx-Supp_Table7_CUTandRUN_gene_anno-Naïve; 41556_2022_932_MOESM7_ESM.xlsx-Naïve_within_-_10kb_TSS-Genes_TSS_within_10kb_of_a_naïve-enriched_peak_p_0_05
Caption: medium and primed (cultured in E8 medium) H9 human embryonic stem cells (hESCs; Fig. **1**)  Supplementary Table 1. Mapping of bulk RNA-seq data. Supplementary Table 2. Normalized count matrix of the bulk RNA-seq data. Supplementary Table 3. ChEP data. Supplementary Table 4. Quantification of hPTMs. Supplementary Table 5a. Acid extractome data. Supplementary Table 5b. Corresponding P values of the acid extractome data. Supplementary Table 6. Normalization of the calibrated CUT&RUN. Supplementary Table 7. CUT&RUN gene-annotated peak lists. Supplementary Table 8. Differentially expressed genes from bulk RNA-seq. Supplementary Table 9. Number of cells per cluster of the scRNA-seq data. Supplementary Table 10. Blastoid data. Supplementary Table 11. Antibody data. Supplementary Table 12. Sequences of the primers used for quantitative PCR in this study
Genes (732): MMP15, MBNL3, GPC6, DMKN, CD300H, VASP, SNX12, OR4M1, DUSP22, OR7A10, CARS1, PMAIP1, SHISA9, MAS1, SERF2, DPT, C20orf203, ANTXR1, SDR42E1, CSH1, C6orf141, GUCY2D, PRR9, MATN4, SLC16A2, TBXAS1, RAB14, COL4A1, IL22RA1, ZFHX3, DRP2, SERPINB10, VWA5A, PDE4D, NRXN3, HES1, CT55, PLEKHA7, CRCT1, MAGEA1, MGAT3, SMIM17, DEFB115, IGDCC4, P2RX4, TXNIP, SOX11, RTRAF, ADCY6, CTTNBP2, ERVV-1, OR6S1, HOMEZ, PLCL2, GRB14, SLC5A8, CXorf58, NAB1, TENM1, EPHA8, OGFRL1, SLC11A1, PCYT1B, RAB28, CLK4, CIZ1, CEP68, ARHGAP4, P3H4, NLGN1, PPFIBP2, CTSH, GCG, H2BW1, PLCH1, COMMD7, SPRY3, TNF, CCDC33, NDRG2, FAM131C, DCAF12L1, CHRDL1, TMEM212, OR10R2, GPC4, VAT1L, F8, RNF144A, DLC1, ZNF460, CACNA1S, CXCR1, PTPRZ1, ANKRD66, CCR2, ROBO1, DGKD, ZSWIM6, UHRF2, TCEAL6, IL26, INSC, ETV4, PTPRB, SPINT4, SPRR4, TCEAL5, CCDC73, AK5, PTPRG, SORD, ZCCHC24, GJC3, CABS1, SIAH2, ID3, RHOJ, CDH12, ECRG4, BBOX1, CACHD1, PIP4P2, PKDCC, S100A3, ARHGAP6, APOC3, ZFYVE28, FCRL6, CYP4F3, OR2D2, RBAK-RBAKDN, KPRP, C8A, FSHR, TMSB15A, ORAI2, JPH1, XKR7, ERAP1, CBFA2T2, ANO4, EXT1, RTL5, SLC1A1, CSAD, NFASC, SRPX2, IL33, WWC3, OR10J1, C6, OSBPL6, FAM111A, PDE3B, COLEC10, SPRED1, COL4A6, TRPV4, PCDHGA3, BPIFB1, CSF1R, MDFIC, RIMS1, APOB, PTH2R, CYB561, RBBP7, OR9A4, ARL4C, NAP1L2, CDH2, FBXO15, THY1, ARL14EP, CLIC5, VBP1, KRT33B, GSN, MST1R, WDR64, UTRN, PYDC5, FUOM, MOS, P3R3URF, ITPKB, FAM9A, TRAF5, GRXCR2, LELP1, CD40, ABRA, ZFP64, FARP1, KRTAP3-2, CDK14, SHC3, MYO18A, RBMXL2, SEPTIN9, WFDC3, DTNA, SASH3, C5, C1QC, CT47A3, RNF128, DAB2IP, MRPS15, CYP4A22, A1CF, NEGR1, TRPC4, LIPM, FGB, OBI1, PEAK1, AMOTL2, GCNT4, CLEC4F, DUSP6, CERS6, DHRS9, PHACTR2, MRPL3, ACRV1, OR10H2, LRRC58, CSNK2A3, CD1E, MICAL2, SOX6, ARAP2, PTP4A2, SELP, RTL3, ZBTB20, ASAP1, OBP2B, TLR4, TGIF2, MACIR, KRTDAP, JAML, CORO2B, OR10T2, OR51B2, OR52H1, MLYCD, RASGRF1, CNKSR3, NKRF, ZNF385A, KLHL32, KRT73, MAP7, TCF7L1, ZDHHC2, SPSB4, TRPM3, KRTAP15-1, CYTH1, OR11A1, PLA2G4D, SERPINB8, TEX13D, OTOL1, OR4N2, INSIG2, TBC1D4, SPRR1A, OR51B5, PCLAF, LEPR, NR6A1, PCDHAC2, SLC19A2, ZNF853, SLCO3A1, OR6K6, PTPRE, CPSF4L, SMC3, HEPACAM, SMPX, DNAAF6, OR10C1, NEUROD6, SULF2, RGMB, SLC38A1, SFRP2, DPYS, USP44, TNMD, LEKR1, ST8SIA2, MYH1, OR14J1, TRPC3, BPIFB4, CTSG, IQCJ, GAGE10, KRTAP7-1, CCNJL, NPR2, TAF1L, MAGIX, PCDHB10, MC3R, PCDHB14, GNPDA2, OXTR, UCHL1, EPHA2, PLAC1, VGLL1, CYB5R2, PCDHAC1, ZNF671, HTR1A, PCP4, TCAF1, ZNF648, TBL2, IL19, CSRP3, SOCS2, RNF175, LRRFIP1, SEMG2, PCDHA3, OR9A2, SMIM9, TBC1D21, ROBO4, CEBPE, RORB, FST, ABCB5, CD99, SH3KBP1, HBD, ACSL5, ALKBH3, CD1A, FZD2, GZMB, IGDCC3, SPMIP7, DTHD1, IL22, PRSS58, SCOC, TACC2, FOXB1, GAS2, KRT8, GRIA3, GFRAL, ADAMTS19, TSPAN7, MECP2, CRB1, EIF2S2, CHEK2, GLRA1, SLC46A1, FOXO1, ZNF595, SUN2, EDNRB, PALMD, ART4, DLGAP1, S100A6, LPP, PFKFB1, NLGN3, TSPYL5, GLRX2, MED12, SLC5A12, OR4K5, FIBIN, COL5A2, ANK3, DCDC1, OR2AJ1, PAGE4, POLA1, OR6N2, SIK2, FCAMR, SLC6A12, SPATS2L, RBM46, S100A9, CD1C, SIGLEC7, XPNPEP2, LOC112268354, SULF1, TNC, DHRS3, ROBO3, IGSF9, D2HGDH, KLHL34, GLYATL1, MOBP, FOSL2, TREM1, SLC26A9, KRTAP4-2, KCTD16, TBC1D9, AR, CD1B, PTPRR, TSPAN8, NPS, SACK1F, INSL6, PCDHGC5, TSPAN15, HSD17B14, LRRC53, CALM2, C4orf54, STOX1, C22orf39, PGAP1, LRRN2, IVL, ACTA1, CTAGE1, LYPD6B, TNFAIP8, QRFPR, TMEM132B, SATB1, STAMBPL1, OR52D1, KRT9, CNTN3, DPP6, CYSLTR1, C1orf87, VWCE, CCN3, SPRED2, TCEAL4, TMEM255A, PICALM, GPRIN2, POLR2M, CSK, CFL2, IL36R, OR4K1, ARHGEF6, KITLG, DUSP5, DLG2, CAV3, ZCCHC18, CMTM5, FAT3, DCDC2C, TMEM229A, RGS7BP, EPB41L3, IL18RAP, CDC14B, CAPN6, FCRL3, GNG2, RPS6KA3, VRK2, DOCK11, SLC4A4, BTBD16, ACE, DPYSL2, TRAPPC3, BOLL, POU2AF2, PCDHGA11, MCC, DEFB116, PIK3R1, CXCL5, NLRP6, BSND, NOVA1, DPP10, OR4Q3, TCHP, GARIN6, TSHZ2, PALM2AKAP2, MYH7, CYP19A1, SLC7A2, LETM1, OR12D2, PLEKHG3, BRS3, NLGN4X, CALCB, LRRN1, GABRQ, IZUMO1R, LPIN3, IGF2R, MSI2, KCNB2, GATA1, NCR2, MFSD12, PCDHA10, HLA-DOB, TMEM132D, LGALS14, EMILIN1, FRMPD3, AKAP9, FJX1, TMEM150B, ZNF440, CD14, SKAP2, KRTAP3-1, JADE1, TCF4, CDC73, OLFML1, ADGRF5, BPIFB3, ZCCHC3, TMEM200A, PCDHB11, PDE3A, MTNR1A, BCL2L14, SLC8A3, EVA1B, IL1RAPL1, OR56A4, ORAI3, GLB1L3, MEX3A, CEP126, CLDN19, TNFRSF10D, ARPP21, LOXL3, C1orf198, LHFPL1, THBS1, FBLN2, DPYSL3, RND3, AKR1B15, A4GNT, PLEKHS1, SMG6, APOBEC1, FAM181B, TMEM216, CCNYL1, MYO16, TTN, TTC29, CARMIL1, ASIC1, PTAFR, UBE2J1, RPL7L1, SSR3, VIM, RLN2, SCYL3, PRDM5, MLANA, SLC9A7, UNC13C, DEFB121, ALK, BLID, C7, C1orf21, GRAMD1B, MAMLD1, AARD, S100A16, ASXL1, SELE, ASZ1, PAK3, RAB31, TUBB1, RIC3, CAST, OR51I1, TMEM139, MSL2, ECE1, TMEM47, MBOAT2, ASIP, SNRPB2, CAPN2, WNK3, DCAF5, FGFR1, OR56A1, CD247, TENM2, NR1H4, TMEM35A, FCAR, NTM, PCDHB1, MSI1, OR4D11, HDGFL1, TEKTL1, SEMA5A, SIGLEC15, LHFPL6, FAM24A, OR52B2, PHLDB2, FLT1, OVCH2, MYH4, NOS1AP, EMCN, SMCP, SSUH2, ST8SIA3, SLC14A2, CDC42EP1, PDK3, RARA, ANO3, FANK1, CD40LG, BCL2L10, GOLGA6C, CXCL8, SERPINE2, ATP1B4, CLEC4E, AMOT, MTMR1, OXR1, GPR173, CHRNA2, GHR, ZKSCAN7, ADCY5, DNAH17, GLTP, ARSJ, DEFB132, LAMB1, MSRB3, LILRA1, LRRC55, MRGPRX2, FHL1, APH1B, IL15, KRTAP17-1, EFNA5, GNA14, SIRPB2, OR52K1, CASP14, ALPK3, BCAT2, MTHFD2L, SCN9A, MACROH2A1, TCP11L1, OR4K3, STON1-GTF2A1L, STOX2, GSR, OR2K2, CDC42EP3, GUCY2F, NHSL2, P2RY1, KRT2, RNF145, FZD7, CBLN4, RHOBTB1, ALDOB, EID1, BPIFA2, CDK6, BMX, TRERF1, CENPVL3, BANK1, SLC6A15, MAPRE3, LOC728743, CCDC185, ANKS1B, CPLX1, TMEM123, ANOS1, CCDC198, DHX36, CADM3, KCTD1, AGAP3, KIF5C, EEPD1, OR10H3, BMERB1, KLK2, PCDHGA5, CYB5A

Column: 41556_2022_932_MOESM4_ESM.xlsx-Supp_Table7_CUTandRUN_gene_anno-Common
Genes (2356): ZNF275, FCAR, DLG2, RNF208, PRKAA2, ITGA6, CDC42EP2, PRDM7, LRIG1, KCNMB3, HAUS7, AKR1E2, IQSEC1, CAMK2D, RPS6KA2, ZNF862, SAMD14, WNT3, GABRB2, MAP9, MIER3, MYLK4, CCDC171, CFAP300, CHST13, MATK, PARP16, YWHAQ, ADGRD1, USP1, ZFP92, SERPINB6, NRSN1, OR5AN1, IGSF21, SCML1, ARMCX5-GPRASP2, SUSD3, DCUN1D5, TRANK1, MSL3, HPF1, CYFIP2, DCTD, TACC1, BBX, WDR41, NADK2, SCAPER, PRKAR2A, EFNB2, GXYLT2, NOL4L, SEPTIN4, SNPH, SCN2B, CHIT1, COG3, RFC1, CYP11B1, IL17C, PRUNE2, SOCS7, S100A9, KRT33A, PYY, SACS, ANKRD6, ETV5, KCNAB1, MTIF3, FABP7, ASB8, OR2J2, PGLYRP4, SPINK7, CCNG2, APLNR, ITPK1, ZBTB45, RPA2, PRKAG2, NAAA, RABGAP1L, PPP1R1A, FKTN, CAMKV, HRC, FKBPL, RIPOR3, NPHP1, CFB, EIF2S2, MICU2, RYBP, LYRM9, PKM, SH2B2, KRTAP5-5, PTCH1, CIMAP3, FKBP9, BICDL1, CFAP54, IDH2, LGR6, RPS4X, TTC28, OPTC, SH3GL3, ICA1, ADAM8, LRRC55, PTPRF, TCEAL3, RAB40A, DOCK2, DIO1, GAL, ST6GALNAC4, ZBTB14, NOD2, CGNL1, MROH2A, PIRT, GNL2, ENPP2, SLC1A3, WNT8B, OTUD4, TAS2R40, DLG3, DNAJC19, ANKRD28, BPNT2, ASAH2B, H3-4, LIPG, ZNF304, DENND6B, ANKLE1, ARRDC4, GP5, SPTBN1, CATSPERQ, TTC22, FARP1, HLA-F, ACTR10, YBX3, RAMP2, TBC1D20, MED12L, WFIKKN2, SOST, EPC2, ELP6, DNAJC1, IL17RC, CRB3, ZNF836, PATE2, OR9A4, PLPPR2, KRT13, TMX4, KANK1, REN, FAM114A1, PARD6G, CREB3L1, ARSI, PTPRR, CEACAM20, CELF5, BFSP1, MLYCD, SPTSSB, NR1D2, DNMT3A, STX6, FLNC, TRPM4, PBX4, TLNRD1, BIVM, PRR23B, FERMT1, PRKD1, ETV2, GPR85, SYNDIG1L, RGL1, C1orf216, GPAT4, POLR2K, LRIT1, CREBRF, FAM151B, JHY, SIGLEC12, NEDD4, SYT6, UGT1A7, SH3YL1, NAE1, LPCAT3, FMO1, LEFTY2, ADAMTS20, CFAP161, FCHSD2, CD300LD, RNF6, GPR6, SYCE3, PSMG4, SLC39A3, ATP2B4, RAET1E, DYNLT1, MYO16, CFAP36, OS9, CPNE2, PFKFB3, HIF3A, MAPK13, IRAK2, SLC16A2, PPIH, PTCHD4, KRT76, FOLR2, DMBX1, TASP1, ATP10D, NEURL3, SLC5A4, ANKRD36, KRTAP9-9, VRK1, PPT1, HUNK, KIAA1614, KCNA6, CAMKK1, ANKRD42, PHACTR3, PES1, SLC25A39, KCNE5, SLCO4A1, PFKM, TMEM9, ANGEL1, SCPEP1, SYBU, CTXN2, MAPDA, STUM, SIGLEC1, KLF13, COL6A3, GUCA2B, KIAA0513, TMEM217, HECW1, MEAF6, PPP1R1B, RBMX2, TMEM185A, ZNF600, CCDC86, C20orf202, CIITA, NCOA2, KDM6B, ADGRG5, FXYD7, COL21A1, TUB, SPOP, NRXN3, BEST4, ATP2B2, LGALS13, AMBP, CTDSP2, TMEM161A, SRSF8, CCDC175, WFS1, NFIA, ADRB2, BRINP1, SLC9A5, CD99L2, PEAR1, TCF7L1, DAB1, ERN2, ATP6V0E1, KCTD14, CCND2, GPR142, KCTD19, ADM, MEF2C, SREBF1, NRP2, TLCD4, COTL1, KAT7, AJUBA, CNNM1, ZFR2, CBX7, TEX15, DCANP1, TNIP3, HTD2, C19orf12, MAGEA1, RCAN2, LSG1, TMIGD1, ZNF333, TMEM268, SUN5, FANK1, STRIP2, TOX3, LYST, L1CAM, KDM4B, PPARD, PIP4K2A, ZNF75D, TTLL3, SPON2, TOMM5, KLF9, ADGRG4, PCDHGC3, ZNF709, SLC35B4, PIP, GABRA3, CCND1, FUT1, BRF2, P2RX7, RHBG, SHB, CRACR2A, SEZ6L, CLN5, MOSMO, TTBK2, IDH3B, ZSCAN5A, PXYLP1, VOPP1, FITM2, OR6B3, FZD9, FMNL2, REL, CHRNB4, PPP1R14A, UPF1, ZNF292, MPHOSPH6, SGSM1, BCL11A, SP7, CFAP77, HGF, PXDN, ELP3, OTOA, GOLGA7, SFXN3, ICAM2, KCTD21, DLGAP1, NIPAL2, ATP11B, HIVEP2, MBOAT1, KCNA10, SFT2D3, SIAE, SLC29A3, ADAM19, ADAMTS12, HGH1, PLGRKT, LZTS3, HSPB1, PPARGC1A, OR10AC1, CHMP6, PRPS2, OTC, CLSTN3, CA13, AKR1B1, UPK1B, CCR9, ZNF263, ITGAV, PCED1B, CHCT1, EML4, EFNA2, VSIG10L, KIAA0319, EDEM3, TNIP1, HOMER3, KRT75, BRSK2, ODAD2, TNFRSF18, PCDH10, GRIN2B, DNM3, ACSF3, PTS, GSDMA, GOSR2, ELOVL5, SPEGNB, SYT11, SPATA22, BCL2, PIK3AP1, MAST4, HTR5A, ALG6, BCKDHB, SERAC1, IGIP, CDON, POLM, ASRGL1, FOXK1, CMTM7, CALM1, USP30, CYP4B1, LRP12, PHF3, RRAGD, UNC5D, PDZK1IP1, SMIM10, TMEM31, DCTPP1, ZNF584, EFNB1, SLAMF8, CD3G, TMSB15A, MYO10, RTCB, PIP5K1B, HABP2, PALLD, KLK3, EXOC6, ME3, HDAC5, ZNF385B, THNSL2, CHMP3, PNMA3, MCTS1, POLB, NINJ1, BEX5, IL13RA2, RPL26L1, CMTM4, CMSS1, ERRFI1, OC90, ALG14, CKM, DHRS7, LYN, CAMK1, CYC1, IL36A, TMEM37, C11orf91, MYBPC2, CMIP, PRPF40B, SSTR2, ELN, CLDN16, GJA3, GTF2F2, DPF1, TNIK, GALP, CHRNB2, CTLA4, ATRNL1, TIAM1, ABT1, PALM2AKAP2, SLC39A8, CDKL2, DYNC1LI2, FHIP1A, MICAL2, SLCO4C1, WASF3, TP73, CARNS1, IL1RN, SLFN14, KRT72, TSPAN18, EVA1A, TTC14, SPINT3, CRPPA, CEP170B, DCAF8, OR52M1, HSPA12A, MYO1B, KLHL6, CHST6, TMCC2, ARG2, DSG2, LACTBL1, NPTXR, CKAP2, FEZF1, NLRP1, PHPT1, TTC8, NRG1, DEFB127, PDZD8, C8orf48, MARCHF4, CABP1, VBP1, CFLAR, CCDC181, WDR91, RSPO2, FZD3, FGF16, CD160, VSNL1, NUP210, SOX4, C2orf66, RXYLT1, ALCAM, CCL23, COL13A1, CEACAM18, HHIPL1, CFAP58, GABRG1, CORIN, OLFML2A, NRSN2, CEACAM5, ZBTB32, PTP4A1, CXCL2, ECE2, LYPD6, OR1E2, QPCT, PGF, MRPS33, CD300LB, BMF, PMPCB, ACOD1, E2F1, PKDREJ, GJA10, OR5AU1, VSTM4, YWHAB, RNF43, CLCA2, COL9A1, HERC6, SLC68A1, DCHS2, PDE6D, IGFBP6, PWWP3B, IGFL4, PEAK3, AMMECR1, DNAI1, DISC1, GFAP, FOXP1, PNMT, GALE, ST6GALNAC5, HRH1, DUSP1, APOBEC1, ITPR3, XKRX, WIPF1, TAL2, PRAME, SARDH, PDIA5, CHST8, SCNN1G, ADAM22, KLHL13, LRP4, BCAN, PSMD11, ZNF514, OXT, NDNF, MYO6, FAXC, ANKRD13A, LILRA5, ZDBF2, PPP4R4, KCNC2, FSCN2, HECW2, TLCD3B, KDELR3, SSU72, COMMD2, MBNL3, TTC9B, RGS8, SLC38A11, RGMA, SNX25, UPK2, WEE2, TBC1D1, FAM47E, FBRS, TPBG, ZNF324, BATF, CHST9, GABRB1, SNCA, LPIN1, PARP8, NDUFAF2, ARSF, PACS2, ATP6V0E2, ACER2, SLC35F2, DUS1L, SMIM38, TECTB, METTL24, UNC79, SMPD2, OR51D1, YPEL1, PIK3IP1, GRN, SRRM1, MARCOL, TMEM141, TIPARP, AQP3, TMEM266, TEKT2, IGFBP4, MMEL1, SEMA5B, NXNL1, UAP1, SOX5, BPIFA2, LGALS8, ZNF671, ADCK2, BCL6, GRPR, OR1D2, TGM5, TMEM158, SLC34A1, SLC33A1, DNAAF11, RNF223, SOX6, DENND4A, TGM2, NFKB1, MVB12A, TRIM68, ZNF799, NCKAP5, RCL1, PSME3IP1, CCL21, ENTREP1, UNC13C, SLC22A31, PACSIN1, MYO1A, SLC35G2, RFX8, KLHL36, DEFB125, FAM229A, ZFP90, ARHGAP44, HLA-DOA, GLDC, CXCL13, THRA, DLG1, TEX48, EOMES, TDRP, KDM4E, TPM3, MASP1, PAX4, CDKN2D, ERAP2, MXI1, GNAS, FZD5, KLK7, ZMYND11, NLRP14, ELMO1, ZNF462, TAMM41, RNF130, AMTN, MLLT1, VSIG1, MFHAS1, ZNF641, CLMB, CAV2, MORC4, HIP1, SLC25A53, OR2S2, MME, SF3B5, SYN2, CFAP47, PGBD2, PRSS36, EFCAB3, SVOP, SHFL, ADGRE1, OGDHL, CLTB, MMP2, JAK1, TTLL10, DYNC1H1, NDP, ATP2A2, TMEM185B, MYOCD, VPS18, SNX24, FOXN4, PCSK9, NTM, MRAS, MAP2K3, CLDN12, RNF222, GSC, NGLY1, MATN3, RALA, F5, NRDC, INSYN2B, RPL6, DGKQ, LIN54, RPL38, TSPAN17, GNB4, NTNG1, CNTD1, ADAMTSL2, TGM7, VWC2L, DYNLRB2, ALLC, HRH2, SCGB1C2, B3GNT3, IL27RA, DPP6, ACVR1C, PHF13, MET, DGKZ, GORAB, FTCDNL1, KCNQ3, COQ2, HEPN1, EPB41L4B, ELL2, RNF225, KCNAB2, AAGAB, RIMOC1, RPS6KA5, RUSC1, SCOC, ZNF334, PPIC, CFAP74, CSAG1, NALF2, HACD4, ESRRG, ASIC2, UTP20, SFTPA1, ZSCAN12, ERCC1, LRRFIP1, IRS4, NUDT19, RET, RERG, TGFB1, CFAP263, FGFR2, CDC42EP4, FASTKD4, TMEM218, OR5B21, RIMBP2, SLC25A19, CFAP299, ATG14, CCDC136, RHEBL1, GXYLT1, UACA, RCAN3, PNLIPRP2, BPGM, TREML2, IL36G, LRRC4, MTUS2, UVRAG, MAN1A1, FILIP1L, TJP3, PNMA5, KIF2A, THEM5, RNF212, OR6C4, KRT27, CYP4V2, MARK3, GCNT1, MAOB, PRRG3, PTN, TCP10L, CMA1, SLC35F3, CD6, TTC39B, BRAF, CSMD2, PRDM14, PSD, FAM43B, CSF1R, SLC43A3, CRTAP, HSD11B1, ATG9B, OGDH, IGSF10, GAD1, RHOG, CLDN14, ARRDC1, PRMT8, LTBR, RLF, GAS2L2, THBS2, NUTM2B, TTC12, GLRA2, NETO1, ABCG2, CDH10, BPI, ABCC3, RNASE3, SLC66A3, ARID5B, EDIL3, KAZALD1, SERPINA7, TPD52L3, STXBP3, CHP2, FABP1, MYO1E, BPTF, SERGEF, UBE2L6, ACHE, PATE4, ZFP30, DNAJC11, CHST11, OR5B17, SCAND3, DISP2, CACNA1A, NCEH1, TRIM15, SGMS1, MAPK8, RALGPS2, ARPC2, DEFB129, PKD1L3, PYGB, DUSP14, FAAP20, BIN3, GRAMD2B, TLCD4-RWDD3, USP2, MYRF, CDH15, SPTBN2, PLSCR4, ZKSCAN8, CDK8, EOLA1, RHOC, AP3S1, FMOD, KSR1, GCSAML, CFAP210, NAALAD2, TCEAL2, CORO1A, PTPDC1, NABP1, GDAP1, SAP30, TMEM40, INPP5D, PRR14, SYNGR1, CHRNA7, DYRK3, INSR, TAPBP, PASK, ERICH4, TMSB10, PLEKHF1, SMYD5, TRO, C10orf95, TTC7B, TICAM1, CRYBB1, TNFSF15, HLA-DQA2, MED9, NELL2, PGAM4, AHCY, EPB41L5, TMEM114, AHCYL2, ANKS6, MYH14, LENG9, YBX2, HRCT1, SPC25, PTGR1, CHST4, C2CD4C, C1orf94, FAM110B, MEIS3, IL20, FOXB2, PLK3, HTATIP2, SEMA3C, MBP, MTMR9, GLIS2, SCRG1, MCFD2, GPR148, ATG16L2, SLFN12L, LOXHD1, KIF13B, ZNF543, GOLGA8B, SURF4, KIAA1210, AHSG, DAGLA, MEI1, ENOX2, TRPM3, SRPRB, SPINK4, PDLIM4, WDR43, STXBP5L, AP2B1, MOV10, CSNK1D, AK9, SESN3, EEFSEC, TSLIG3C, PCDH1, STEAP1, ANTXR2, ANXA11, RASGRP3, FABP2, C1R, CDC50B, NIT2, RAB11FIP4, SMIM20, PRSS22, FYRD1, FHL1, NHP2, FAM241B, PRLHR, PYROXD1, GPR19, TBX10, SSPN, RIPK1, CGRRF1, MAP3K15, TP53TG5, ACVR2A, EVI5L, SDR16C5, NGDN, KLHL12, UGT1A3, RAB33A, TMEM207, RGN, S1PR5, MT1G, CXCL3, SRGAP1, HIVEP1, MBNL2, MIMS2, KIAA1549, ANKRD7, CACHD1, HMCN1, FAR2, RNF111, UBLCP1, ZMAT4, ASB13, ZNF223, SERHL2, CLC, NUCB2, OBSL1, WFDC2, SPAG4, CARMIL3, MYO7B, BOD1L2, TAFA1, RCAN1, CLGN, PGCKA1, SMURF2, AFF3, NACA2, WFDC6, CSNK2A1, STMN4, FYN, CACNA2D1, OSBPL5, CCL3L1, NSG2, STAC, CHI3L2, C8orf88, RGS2, SPRYD7, RNF13, ENDOD1, CCDC69, CABLES1, TTC29, XAGE3, SEPTIN6, IFT54, HLA-DMB, ACKR1, LBR, CHCHD6, PLA2G1B, CLDN9, SUN2, TRIM3, NOX5, EHD3, RNPEP, CADPS, OPN1LW, WNT9A, PREX1, HLCS, CUX2, SOWAHC, SYNJ2, ADGRL4, CRIPTO3, CNFN, PACSIN3, KLF3, COL11A1, USH1C, H2BW1, PPP2R2D, ADCY2, BTBD3, STX7, SH2D7, TMEM86A, RBM43, GLUL, MROH5, CYP19A1, TFG, PNMA1, FBXO28, PTPN13, SYVN1, MAP3K7CL, ZUP1, ELMO2, PHC2, CPAMD8, HTR7, NR4A1, SLC4A10, SERP2, C4orf36, SPATS1, GCA, ARL8A, CD82, POGZ, GLI3, PLEKHA6, SH3BP2, ULK2, RTL8B, ACVR1, EPB41L2, ABHD11, SOCS3, KLHL23, PLA2G15, BTC, FBXO6, RASA3, DCAF12L2, C2orf81, C1orf74, PROX2, GRIP1, PIP4P2, ACAD9, PPA2, UBASH3B, ITGA3, PHF10, CLIC5, REM1, ARHGEF3, NBPF3, LYPD3, CXXC5, HDAC11, NKAP, ZC3H12C, PIK3R4, CEP19, PWP1, IRGM, ACAT1, NR1D1, LEMD1, SPATA7, ACTL9, KDM3A, SQOR, RD3L, STARD13, TBPL1, TASOR, PRCD, COBL, CD44, TNMD, EMC3, ETNPPL, DPY19L2, HMSD, PPM1D, DEFB134, SCARF1, BACH1, ZFR, TGFBR2, GOLGB1, PSEN2, SLC37A1, INPP1, SLC25A43, KLHL38, ITPRID2, DISP1, ESM1, HADH, SLC35A1, TBC1D14, BDNF, LNPK, SPATA31F3, LRRC36, CCDC149, MFSD2A, KCNK5, DCAF8L2, TMEM74, NDFIP2, DEFB135, MMP14, SLC15A3, MED6, EPG5, TNR, SCML2, IFNK, TBC1D15, COL9A3, TRAPPC9, RIPOR2, SYNPR, CFAP43, RAG1, DYDC1, DIPK1B, FNTB, ZDHHC22, SMARCD3, FAM229B, MAGEE1, ARHGAP21, LRRCC1, RAB23, LINGO3, MAP3K7, ATR, MAP3K20, ADPRH, CUEDC1, KCNQ2, CTBS, JAM2, CYP1A1, QSOX1, SMIM10L2B, TCEAL9, DENND5B, TTLL7, JCHAIN, CPXM2, CIART, GFI1B, MAFF, KIF17, ATP11A, LSAMP, SPATA6L, FREY1, APCDD1, HINT3, KLHL14, TM9SF4, SLC7A14, ADCY5, CAPN3, ST6GALNAC3, ODF2L, HCRTR2, PTX3, OR1Q1, PCMTD2, GPX6, FAM20B, CTU1, CEP112, ZPBP2, SCN10A, OR2Y1, FN3K, RHBDF2, PITPNM1, CDH20, ANKUB1, LRRC37A3, KAT2B, MOGAT2, CAST, ZNF551, GPR65, CDH4, TTYH2, DNMBP, SFTPA2, CNOT6L, SDAD1, B3GALNT1, SNX7, LRFN1, GPHA2, DMPK, BPIFC, ABAT, LAMC3, UBE4A, ADGRB2, SLC24A3, SLC2A9, ADGRE3, PET117, TUT7, LAIR1, ZNF132, ANKRD53, GLUD2, GAREM1, GSAP, GRAMD1C, CCDC14, TRPM6, RAB40C, PAH, TIPE1, MCEMP1, C3orf52, SRP19, UMPS, C2CD2L, GDF9, SLC16A7, NENF, OR6Y1, EXOC6B, SMAD1, MNAT1, MAMDC2, LZTFL1, CD300LG, SKIDA1, MYLIP, MOK, SEC61A1, EPHA4, TPRA1, SPINK1, ARHGAP33, SCGB1D4, PALS1, PDE4B, HNF1B, SCN7A, FAH, MAP3K10, PAQR9, CD274, DERL3, EFNA3, TRIM29, NCK2, BCO2, ARHGEF6, CABCOCO1, OLFM1, TMEM51, SEC14L3, RAB42, PSME3, RECK, METAP1D, SASH1, TRIM54, OAF, USP14, ABCC6, CIT, PLD4, LRRC8D, RAB9A, TET3, LURAP1L, KAT5, MRGBP, FCRL1, CNNM4, MDH1B, LRCH1, ITPR2, SLC13A5, SMIM10L2A, UGT8, COL20A1, FAM53B, SORL1, DMAP1, RGS14, TOR2A, DCD, MPL, ZBTB10, EPOR, IL5, NYNRIN, WIPF3, COLQ, TSNARE1, PAQR7, GBA1, ARHGAP23, DBR1, AFDN, SPTBN4, BNIP5, OR6K3, ZFAND6, ISOC1, OR6F1, NBPF1, SCHIP1, E2F8, SCCPDH, OR3A1, ZNF777, TRAF1, SLC2A4RG, LDLRAD3, KRT81, RHCG, RAB12, SLC26A8, AAAS, KHNYN, ERFE, APPL2, PRLR, TJP2, ARHGAP45, GIMAP8, CLDN2, FBXL20, ADAMTS10, CLTRN, ABTB3, ANKRD36C, PRKCZ, KNL1, FRMD3, MBLAC1, DIRAS1, KLHDC7B, PDE5A, CCL8, NMT2, MMP9, PLK2, ANKS1B, TCEAL7, PLEKHG6, FBXL7, GRIK4, TUT4, POU2F3, MRGPRX3, LETMD1, NTRK1, ZP2, ZNF280B, GINS2, LYPD6B, FAM135A, PATE1, RBP1, ATP2A1, PHETA1, DUSP2, MYCBPAP, ARHGAP22, XAGE5, TTLL9, ENPP3, PPP1R3C, SIRT2, PRKCQ, GPT2, CRACDL, CCL28, SPINK8, LIMCH1, HTR3E, RARB, S100A12, MAOA, ARHGAP26, SLC25A36, SCN8A, CCDC126, LRRC4B, TXNDC5, MAPK8IP1, ADORA1, CNGA2, KRT86, OR1L6, LAIR2, AMELX, IQCC, NUP58, KIF3B, NAGA, IL12B, EFHD2, ZDHHC14, TNFSF11, CCDC57, TPH2, SCGB1D2, ENC1, PIGS, GPR162, GNAI2, PRXL2A, PAG1, NUBPL, RUNX1T1, TNFAIP8, UGT1A10, KCNIP4, SLC48A1, SIX4, MTCL3, SLC16A13, SMAD5, NACAD, SATB1, GALNT15, MYADML2, PRR5, SST, NTRK3, ARHGEF38, PURG, ERICH3, SPRYD3, IFITM10, CAMK1G, PI3, SQSTM1, ADAMTSL5, PAIP2B, RPS19, HOOK1, NXPE3, LTBP1, ALS2CL, PRPF18, ISG15, RBM28, GRPEL1, HSPB6, DMXL2, OLFM2, AMOTL1, PRSS35, SAA4, PZP, TNS2, MARCHF8, PRR15L, OSBPL6, CPA5, OR10G6, OR1B1, SEC14L5, PDE1A, SRGAP3, DLEU7, IDUA, SFN, PDYN, SPX, MKRN2, ZIC5, C1orf116, NRIP3, SDCBP2, NHERF1, CCNP, LEMD3, PTPRA, H2BW2, CEP85L, DUSP15, IQANK1, CCDC81, SH3RF2, ACSL4, IGFL1, RACGAP1, APBA1, PERP, AMPD3, ABHD17A, FAM171B, B4GALT7, WDR72, PYGL, FUT9, PRMT9, FNIP1, LAPTM4A, SLC19A3, CD200R1, RPP25L, INCA1, VPS26B, CLDN25, HLA-C, CRABP2, AP3B2, TRIM2, PSD3, SYT9, CCDC102A, CAPN14, PTGES, JAKMIP1, SYN1, XPA, RP9, PRDM1, UTP25, ZNRF1, GNG11, RUFY4, SAMD4A, CRYGN, TRIM33, ZSCAN5C, FCGR2A, ADRA1B, CACNB2, ERO1A, PMAIP1, CUX1, EML1, ZG16, ACTR5, XYLB, TTYH1, TYW2, SLC25A24, RAMP3, INSYN1, MRFAP1L1, AKAP12, APPL1, FGF12, LARGE2, CALB2, PPP1R2, SLC35E4, BCAM, PTPRS, LPA, ATXN7L1, FABP5, COX8A, NCOA7, LYLDT1, IFT57, TNN, CCDC186, CRAT, SCARA3, PRELID2, RFC3, DNAH6, PAM, MCF2L2, TMEM190, TSC22D3, SRSF12, MAPK1IP1L, PRICKLE2, DNAH9, VAPA, CPEB1, LRP3, TBC1D31, SLC38A7, DNAJC6, ASAP3, LRRC37B, SIRPA, FADD, TMEM242, TP53I11, SHTN1, MIEF1, TSLP, RBMS1, TGFBR1, YAF2, KLF12, SH2D2A, MON1B, ABHD16B, ART5, HSD17B10, RAD9B, CNTN1, WDR19, DOCK5, NPFFR2, CROCC2, DYNC1I1, LRRC53, PLEKHB1, SMARCA5, CD55, ASGR1, RANBP17, EFR3A, CLRN2, GPR155, IRF2BPL, SDC3, HAPLN3, MYOC, RSPO4, ALPL, SPACA3, TTLL6, PHF20L1, UQCRC2, ZNF792, ANKRD45, KAZN, ADCY8, PALM3, IMPDH1, PLA2G4A, WNT2B, DNAAF9, CPQ, PDE1B, DCHS1, KCNH6, CLVS2, PSMC1, CFAP53, ZNF318, MAGEA11, FAM111B, DUSP4, URI1, ZSWIM2, PDLIM1, ATP2C2, AKR1B15, NOC3L, SELENOV, STX1A, TMEM106B, TMCO4, SPATA13, URM1, PHF7, GSTM4, ARRDC5, RFWD3, KIF26B, MINDY3, SULF1, SMUG1, DNAH7, FOXR2, L3MBTL3, ARG1, PDPN, C1QTNF9B, ZNF322, RTF2, TUNAR, LRCH2, HBEGF, NKAPL, NTN5, SMOC1, IL36RN, ABTB1, ZNF780A, TVP23B, TGFA, PDZRN3, VAMP7, GPRIN3, DCAF4, MTA2, ADRA2A, CYB5R1, RNF122, KRAS, OR2W1, PIGM, GPX5, NLGN1, PLOD2, SNRK, CFHR4, CPZ, TTC4, ACSBG2, PRKCD, DUSP7, ULBP3, CNKSR2, SLK, CACUL1, MIA3, TNFSF4, DAP, EFCAB12, DES, HORMAD2, MOCS1, BLMH, NOXA1, EXO5, PRR30, KCNMB2, HIGD1A, JAM3, PERM1, MCMDC2, ABCD3, TIFAB, SYNPO, M1AP, XK, STARD8, GRIA1, TACSTD2, TSPAN2, DPYD, MTMR7, KCNJ1, SHISA4, SERTAD4, PAMR1, SLC38A2, CXCL11, CCL25, CAP2, CPSF4L, CCDC27, DCBLD1, NAV1, ANKK1, NFE2, UBXN2B, OCLN, ZNF276, TNFSF12-TNFSF13, MUC12, CSNK2A2, FOLR3, FLRT1, RADIL, PRKAR2B, TMEM71, BCL7B, PIK3C2B, ANKRD33, KHDRBS3, WNT3A, ENTPD8, POLR1F, ADCY3, OR1K1, GALNT17, SLC25A26, TP63, F13A1, LRRC15, USP17L2, ABCA2, MYF6, LRRC52, NUGGC, CD84, WSCD1, NAA38, GAMT, LMTK1, CD207, ETS1, MRGPRX4, MCUB, CIROZ, RAB27B, BTNL8, TOMM34, VDR, JADE3, ZNF823, NIPSNAP3B, SELENOK, SYNM, RBM20, CLSTN1, HYLS1, BET1, FAM131B, GABRG2, BEX2, PDCD5, CDYL2, FOSL1, NXT2, RNASE7, NEK3, ZSCAN9, RNF125, TMEM131L, ZFYVE27, ABHD14A-ACY1, REG4, FH, DCDC2, MYD88, GUF1, CAMSAP3, VEGFB, SFXN1, BPIFA1, CLCN2, IL38, DIP2C, LRIF1, CCDC30, RNF2, MSI2, NR3C1, BCORL1, ZNF184, RAPGEF5, OR10V1, GPR63, RMDN2, R3HCC1, ANPEP, CORO7, OTOF, CIMIP4, DENND2C, P2RY8, PDGFB, PPDPF, TASOR2, STK17A, ACSL1, RAB15, RHPN2, CPNE9, PARP14, GADD45B, CA4, SYT12, SCGB3A1, PRICKLE1, WDR86, ZMYM1, DNASE2, DNAI2, TCEAL8, SBK3, HPR, CASP7, SLC2A4, ANO2, TRAF3IP3, FAM234B, LENG1, CREG1, DLD, CHD7, IL40, DOCK3, MTMR6, RGS22, GRIK2, ATP6V0A4, ABR, PIAS1, TMPRSS6, GOLGA8A, MPPED2, CWF19L2, CCDC60, MIXL1, BMS1, LRRC20, STEAP3, RGS3, NEURL1, AARS2, SDC2, NFATC2, KIF21B, FGR, PHYH, SLC22A17, LARP6, NLRC4, PDIK1L, KRABD3, S100A7A, MARCHF2, MMP11, TSHZ2, OR13J1, THBD, TOMM20L, C2, ROCK1, SLC4A5, PIGH, TLE2, YPEL5, SPTLC1, KLHL15, ASPRV1, VAMP5, LRRC23, EMID1, ZKSCAN3, RYR2, BTG3, AQP2, NDFIP1, TPGS1, SH3BGRL2, DDX52, FGL2, HNRNPAB, NAGLU, SYNC, RPGR, EMP1, EVI5, SNX18, PON1, ZNF648, IRX6, COPG2, RPS6KL1, WDR6, SPMIP6, KCNMB4, AOX1, RSAD1, ALOX12, TIMM10, ACR, OR10Q1, RBM11, VGLL3, TRIM40, NOVA2, PTPRN, CETN2, TMEM200A, PRR5-ARHGAP8, NEFM, HSD3B2, LRGUK, ANXA3, OTOG, URGCP, DCT, AMPD1, CCR10, TCFL5, VILL, SGO2, CLDN23, PCYT2, IFNA5, PDE4C, NBEA, DRC1, WSCD2, KCNK13, KIR3DL2, GNAL, DGKB, SCG3, NFE2L3, SLFN13, METTL18, ACADS, XPNPEP1, TTC3, TTC39C, ZC3HAV1, MYOM2, MOBP, SAXO6, CCDC182, SVIP, CXCL9, LEUTX, STX1B, CLCF1, CXorf66, PDIA6, REEP5, CAVIN1, DBNDD1, PLEKHO1, THSD7A, TPPP2, LDLRAP1, FN1, NDUFAF6, CAMSAP2, CAMTA1, NMS, DNAJC13, ZBTB18, CYBRD1, SHISAL2B, RAB39A, ADGRA3, DRC2, CYTH1, GEMIN6, HMGCLL1, ZNF148, EEF2, LPAR5, SUGCT, NPR1, RREB1, MORN5, STAG3, UNC13A, ASMTL, ST6GAL1, ANKRD13B, RGS9, ZNF175, TMEM92, L3MBTL4, PC, SLC25A41, LRRC7, CYP8B1, PVRIG, TJP1, PRSS16, ABCC8, CEP83, CFAP221, SLC12A8, PPP2R5C, LIPJ, ARHGEF25, AK4, SAMD12, XKR9, TANC2, ARFGAP3, VPS37D, CFL2, GDAP1L1, SYCP2, ADAMTS6, CFAP69, MACO1, GPX3, BBC3, SSH2, IGLL5, SLC25A37, GRB10, OR5P3, RASGRP4, FKBP5, TCP11, MOB3C, DGUOK, GPRIN1, CTSV, LYSMD4, CEP152, CAPN5, COL8A1, DMD, VWDE, SGCA, NUCKS1, MPP3, IGSF22, FBLIM1, NANP, ETS2, AEBP1, S100A8, DYRK4, FMN1, IFFO2, SLC45A3, NAP1L5, ILKAP, BIRC3, DOK4, PLIN5, PCDHGB6, EZH1, MYOM3, IRF1, IL12A, KRTAP5-3, BPIFA3, WTIP, IFI30, SDK1, CYB561D2, CANT1, ABCC10, TRAF3IP2, CACNG6, HEMK2, WFDC12, WIF1, ITPRIPL2, ACTL10, PLAC8, GIMAP6, ZBTB34, DIPK1A, PRDM2, INAFM2, TSPAN13, CCN6, TPM1, ZCCHC14, MRPS22, NPSR1, HYI, LCLAT1, DNAH2, ARSB, DEPDC7, CYCS, HAAO, RAP1GAP, NEIL2, WBP2NL, HEPACAM, CEACAM8, FOSB, FAM228B, KRT7, SLC52A1, VASH2, UGT3A1, SHANK2, AGAP1, CAB39L, CXCL1
